Paper: PMC5031953
Source: Rummagene, which extracts columns of genes from supplementary tables. Genes are given as human symbols even where the study used another organism, and not in the table's order.

Column: mmc8.xlsx-Table_S3_Murine_Lineage_Spec_Ge-Human_Gene_Symbol; mmc8.xlsx-Table_S3_Murine_Lineage_Spec_Ge-Human_Ensembl_ID
Caption: 385 (40%) were still most highly expressed in the orthologous lineage (Figure 5A and **Table S7**)  Table S7. Murine Lineage Signature Genes with Maximal Expression in Human Orthologous Lineage, Related to Figure 5
Genes (385): ABCG2, ACP1, ACTA1, ADD2, ADISSP, ADRB3, AFF4, AGPAT4, AGR2, AGTR1, ALAD, ALAS1, ALAS2, ALOX12, ALS2CL, ANGPTL8, ANK1, AOC2, APH1B, ARHGAP6, ARHGDIG, ARL4A, ARR3, ARSJ, ASAP2, ASB4, ASB6, ASCC2, ASTN1, ATOSB, ATP1B2, AVPI1, AVPR2, B3GNT3, BATF3, BBS7, BCL11B, BCL2L1, BLK, BLNK, BLVRB, BMP2K, BNIP3L, BORCS8, BPGM, BRCA2, BRINP2, BSDC1, BTRC, C1orf116, CA1, CA2, CADM3, CARHSP1, CARM1, CAVIN2, CCNF, CCP110, CCR3, CD19, CD207, CD22, CD248, CD36, CD3D, CD3E, CD5, CD6, CD79B, CDKL1, CEP76, CHI3L1, CLCN3, CLDN5, CLDN7, CLEC1B, CLN8, CLU, CNKSR2, COL4A1, COL9A1, COMP, CPOX, CRAT, CREG1, CSF3, CSPG4, CSRP3, CTDSPL, CTSE, CUL4A, CXCR1, CYP11B1, DCAF10, DCAF6, DCTD, DDX4, DENND4A, DENND5B, DIAPH3, DLGAP5, DMTN, DNAJA4, DNAJB2, DNAJB6, DNMT3B, DPEP2, DRP2, DUOX1, DYRK3, E2F2, EFR3B, EGFL7, EIF2AK1, EIF2S1, EIF5, ELF3, ELL2, ELMO3, EMCN, EPB41, EPHA5, EPHX3, EPOR, ERMAP, ESM1, FAM117A, FAM216A, FAM234B, FBXO34, FBXO7, FBXO9, FDFT1, FLRT3, FN3K, FN3KRP, FOXJ1, FOXO4, GAPVD1, GAREM1, GAS2L1, GCK, GCLM, GDAP1, GFAP, GFRA3, GHITM, GID8, GLI2, GNAZ, GOLPH3L, GP1BA, GP6, GP9, GPC5, GRB10, GREM2, GTF2A1, GUCY1B1, GYPC, H1-10, H2BC5, HBE1, HBQ1, HEBP1, HECTD4, HOXA5, HOXA9, HOXB2, HOXB5, HOXD11, HOXD13, HS6ST1, HTR1B, ICAM4, IFRD2, IL17A, ILK, ILRUN, INCENP, IRF4, ISCA1, ITPKA, KCNB2, KCNC3, KCNJ10, KCNQ3, KEL, KIAA0232, KIF14, KLF1, KLHL12, LDB3, LEF1, LMX1B, LRIG1, LRRN3, MAD2L1BP, MAP3K1, MAP4K5, MARCHF2, MARCHF5, MARCHF8, MARK3, MFAP3L, MGST3, MICALL2, MIMS2, MKRN1, MMP11, MMP2, MMP25, MMP3, MMP8, MOSPD1, MPP1, MPP2, MPST, MS4A1, MS4A6A, MTMR3, MYL11, MYL6B, MYL9, MYO1C, MYO5C, MYOG, MYOM1, MYOZ1, MYRIP, MYT1L, NAPA, NARF, NBR1, NCALD, NGB, NOS1, NPRL3, NRIP3, NRL, NUSAP1, OGFOD2, OIP5, OLFM4, OLFML2B, OR2B6, ORC1, PABPC1, PACSIN3, PC, PDE5A, PERP, PFDN1, PHYHIP, PIGQ, PIK3R5, PINK1, PITX3, PLEK2, PLPP3, PLXNB2, POLQ, POU2AF1, POU2F2, PPOX, PPP1R14D, PPP1R26, PPP2R1B, PPP2R3A, PPP2R5B, PRDX2, PRKAA2, PRKG1, PRRX1, PSMF1, PTPA, PTPN14, RAB11FIP1, RAB3IL1, RAD23A, RANBP10, RANGRF, RBM38, RELN, RETREG3, RFX2, RHAG, RIOK3, RMND5A, RNF10, RNF123, RNF14, RNF186, RPL22, RSPH6A, RUBCN, RUNX1T1, RUNX3, SEC14L2, SEC62, SERPINA7, SERPINB4, SERPINF2, SERPINH1, SERTAD2, SFN, SIT1, SLAMF8, SLC13A3, SLC22A4, SLC25A38, SLC27A2, SLC2A4, SLC43A1, SLC48A1, SLC4A1, SLC5A1, SLC6A2, SLC6A20, SMOX, SNX15, SOX15, SOX4, SPARC, SPHK1, SPINT1, SPPL2B, SPSB1, SPTA1, SPTB, SSPN, STAB2, STAM, STOM, SVIL, TENT5C, TESMIN, TFRC, TGFB1I1, TGIF2, THSD1, TIMP3, TMCC2, TMCO6, TMEM183A, TMEM40, TMOD1, TNFRSF13B, TOX3, TRAIP, TRAK2, TRAT1, TRPC6, TSPO2, TTC23, TTLL12, TUBB1, TXNRD2, UBAC1, UBE2C, UBE2D4, UBE2O, UBQLN3, ULK1, UPK1A, UPK3B, UROD, UROS, USP10, USP15, USP7, VEGFD, VWF, WDR26, WIPI1, WIPI2, XCL1, XK, XPO7, YBX3, YOD1, YPEL1, ZFP30, ZNF184, ZNF365
